Gene lists read by software from the paper's tables and supplementary files (Rummagene). Names were converted to human gene symbols, whatever the organism studied; row order is not kept.

Genes (6): RELA, GAPDH, TNF, CDKN1A, MAPK3, MAP1LC3A
Column: 1008-9292-2024-53-6-680.nxml-表1-基_因

Genes (31): FSCN1, HNRNPL, DLST, ALYREF, GPI, PML, MAP1LC3A, SLC1A5, SNRPA, G6PD, TXNIP, ATG13, BAP1, TRIM28, UBA1, MAPK3, HIC1, ACSF2, FASN, ACADSB, TP53, ULK1, MYH10, YWHAB, SIAH2, PGD, CDKN1A, BANF1, TNF, HSF1, RELA
Column: 1008-9292-2024-53-6-680-S001.docx-0-基因简称

Paper: PMC11736348
